Paper: PMC12137120
Source: Rummagene, which extracts columns of genes from supplementary tables. Genes are given as human symbols even where the study used another organism, and not in the table's order.

Column: 41586_2025_8931_MOESM3_ESM.xlsx-Fig_2e-Unnamed_10
Genes (5): EGR1, SPRY4, NRAS, SHOC2, DUSP5
